Source: Rummagene, which extracts columns of genes from supplementary tables. Genes are given as human symbols even where the study used another organism, and not in the table's order.

Genes (10): LIMS3, NLRP2, DLK1, FSIP2, XDH, RBM46, RHO, SLC26A9, SOX14, TMPRSS3
Column: mmc7.docx-0-ID
Caption: Multimedia component 7

Paper: PMC9958441
